Paper: PMC10274627
Source: Rummagene, which extracts columns of genes from supplementary tables. Genes are given as human symbols even where the study used another organism, and not in the table's order.

Column: media-1.pdf-0-Ensembl_ID; media-1.pdf-0-Symbol
Caption: models of expression against the covariates and kept the residuals as the adjusted expression. (**Supplementary Figure 1**)
Genes (19): AP1S2 CA5B CTPS2 EIF1AX EIF2S3 FAM9C GEMIN8 GPM6B OFD1 PNPLA4 RAB9A RBBP7 S100G SYAP1 TCEANC TRAPPC2 TXLNG ZFX ZRSR2

Column: media-1.pdf-0-Symbol_1
Caption: models of expression against the covariates and kept the residuals as the adjusted expression. (**Supplementary Figure 1**)
Genes (13): CDK16 CXorf38 DDX3X FUNDC1 HTR2C IL9R IQSEC2 KDM5C KDM6A SMC1A SPRY3 UBA1 USP9X
